Gene lists read by software from the paper's tables and supplementary files (Rummagene). Names were converted to human gene symbols, whatever the organism studied; row order is not kept.

Genes (9): CCL20, CSF1, CSF2, IDO1, IL1B, INHBA, PTGS2, TNF, VEGFA
Column: mmc7.pdf-0-Gene

Paper: PMC12555876
